Paper: PMC10224408
Gene lists read by software from the paper's tables and supplementary files (Rummagene). Names were converted to human gene symbols, whatever the organism studied; row order is not kept.

Column: molecules-28-04123.nxml--2C9; molecules-28-04123.nxml--Unnamed_6
Caption: most probable molecular targets and their identification data were determined using the SWISSTarget predictor (**Table 7**)  Bioactivity assessed using the SWISSTarget predictor (most probable molecular targets and their identification data) [133]KYNUENPEPOxidoreductaseLigand-gated ion channelGRM3Family C G protein-coupled receptorGRIK1Family A G protein-coupled receptorKMOEnzymeCASP3EraserFBP1
Genes (5): C12orf57, C2, C4A, C7, SUPT20H

Column: molecules-28-04123.nxml--ID_Code
Genes (10): ADORA3, GRIA1, GRIK5, GRM2, GRM6, KDM2A, KMO, KYNU, PHF8, PTGDR2

Column: molecules-28-04123.nxml--Common_Name
Genes (7): CASP3, ENPEP, FBP1, GRIK1, GRM3, KMO, KYNU
